Gene lists read by software from the paper's tables and supplementary files (Rummagene). Names were converted to human gene symbols, whatever the organism studied; row order is not kept.

Genes (28): WWC3, COL6A3, MUC5B, DACH2, IRF2BPL, ZNF778, FARP2, ATXN3L, MARCHF11, MMADHC, SCAF1, ILDR1, PIEZO1, KMT2B, OGFRL1, ABCA13, POU6F2, SETD3, DTX3, ARHGAP31, THAP11, PDZK1, DNAH10, CGB7, TMEM191B, VEZF1, PPP4R1, ABCB10
Column: supplementary_table_1_new_ziae050.xlsx-Supplementary_Table_1-Unnamed_7

Paper: PMC11062026
